Source: Rummagene, which extracts columns of genes from supplementary tables. Genes are given as human symbols even where the study used another organism, and not in the table's order.

Genes (1528): AARSD1, AATF, ABCB5, ABCC8, ABCD1, ABCF1, ABCF2, ABHD17A, ABITRAM, ABT1, ACD, ACSL4, ACTA1, ACTG1, ACTL8, ACVR2B, ADAM15, ADISSP, ADM5, ADPRM, ADSL, AFG2B, AGBL3, AGER, AGPAT1, AHCY, AHSA1, AIFM3, AIMP1, AKAP8L, ALCAM, ALDH18A1, ALDOA, ALYREF, ANKRD16, ANKRD2, ANKRD33, ANKRD54, ANKS3, ANKS6, ANKZF1, ANO7, ANP32A, ANP32B, ANXA11, ANXA2, ANXA2R, AP1M2, AP3D1, AP4M1, AP5Z1, APBB1, APEX1, AQP5, ARAP1, ARFGAP1, ARFIP2, ARHGEF1, ARHGEF19, ARL16, ARL2, ARPC1A, ARPC1B, ARPC3, ARPC4, ARPC5L, ART3, ART5, ASB1, ASB6, ASIC3, ASPHD1, ATAD3B, ATF4, ATF7-NPFF, ATG4B, ATIC, ATP13A1, ATP2A1, ATP4A, ATP5MC2, ATP6V1F, ATXN10, ATXN7L2, AURKC, B3GNT4, B4GALNT1, B4GALT2, B9D1, B9D2, BAG2, BAG6, BAMBI, BANF2, BAX, BBC3, BCAM, BCAS1, BCAS4, BCCIP, BCL2L12, BCR, BCS1L, BEX2, BEX3, BGLAP, BLMH, BLOC1S3, BLOC1S4, BLOC1S5, BLVRA, BNIPL, BOD1, BOLA2B, BPIFB2, BPIFB4, BRIX1, BRK1, BRSK1, BSG, BTBD2, BTF3, BTF3L4, BYSL, BZW2, C11orf86, C11orf98, C12orf76, C14orf119, C14orf93, C15orf40, C17orf100, C18orf21, C19orf18, C19orf33, C19orf44, C19orf47, C1QTNF12, C1QTNF6, C1orf159, C1orf216, C22orf39, C2orf68, C5orf46, C5orf63, C6orf47, C6orf52, CABYR, CACNA1E, CALM2, CALM3, CALY, CAMKMT, CAMLG, CAPN10, CAPN8, CAPN9, CAPS, CARD10, CATSPER2, CBX8, CBY1, CCAR2, CCDC12, CCDC127, CCDC137, CCDC154, CCDC157, CCDC167, CCDC17, CCDC183, CCDC59, CCDC61, CCDC86, CCDC9, CCHCR1, CCL20, CCNB1IP1, CCR3, CCT4, CCT7, CCT8, CD320, CD63, CDC123, CDC26, CDC42EP1, CDC42EP2, CDC42EP4, CDH16, CDK11A, CDK7, CDKN2D, CDPF1, CEACAM19, CEBPZOS, CEL, CELF5, CENATAC, CENPT, CENPV, CEP89, CERK, CERS5, CFAP298, CFAP36, CFAP53, CFAP65, CFAP92, CFL1, CGREF1, CHGB, CHKB, CHMP4B, CHODL, CHPF2, CHST12, CIRSR, CKB, CKLF, CKMT1A, CKMT1B, CLASRP, CLBA1, CLCNKA, CLDN19, CLDN6, CLIC1, CLIC3, CLN6, CLNS1A, CLTA, CMSS1, CNNM1, CNP, CNTROB, COG1, COL2A1, COMMD6, COMMD7, COPS7B, COPZ1, CORO7, COX19, COX20, CPA5, CPA6, CPNE1, CPSF3, CPSF4, CRHR2, CRNKL1, CRTC1, CRYBG2, CRYGS, CSKMT, CSNK1G2, CSNK2A2, CSNK2B, CSTPP1, CTDSPL, CTPS2, CTTN, CTU1, CUEDC1, CUL9, CUTC, CWF19L1, CXCL17, CXXC1, CYTH2, DACH2, DALRD3, DAPK3, DAXX, DCAF15, DCAF4, DCTN1, DCTN2, DCTN5, DCTPP1, DCUN1D5, DDAH2, DDOST, DDX10, DDX27, DDX31, DDX39A, DDX51, DDX54, DEAF1, DEDD2, DENND6B, DGCR2, DGKK, DGUOK, DHX16, DIPK1B, DKKL1, DLGAP3, DLGAP4, DLK1, DLX1, DMAC2, DMWD, DNAH17, DNAI1, DNAJB6, DNAJC2, DNAJC5, DNAJC7, DNAL4, DNTTIP1, DNTTIP2, DPAGT1, DPCD, DPH5, DPH6, DPH7, DPM2, DRAM2, DRC7, DRD4, DRG1, DTD1, DTNB, DTNBP1, DTX2, DTYMK, DUSP13B, DUSP15, DUSP22, DXO, DYDC2, DYNC2I2, DYNC2LI1, DYNLL1, DYNLRB1, DYNLT2B, DYRK1B, E2F4, EAF2, EEF1A1, EEF1AKMT2, EEF1B2, EEF1E1, EEF1G, EEF2, EFNA1, EFNA3, EID2, EIF1B, EIF2A, EIF2B4, EIF2S2, EIF3B, EIF3D, EIF3F, EIF3G, EIF3M, EIF4A3, EIF4B, EIF4E2, EIF5B, EIF6, EIPR1, ELF3, ELOVL1, EME2, EMG1, EML2, ENGASE, ENPP3, ENTPD6, ENTR1, EPN2, EPO, ERBB3, ERCC1, ERCC2, ERGIC2, ERGIC3, ERH, ERLN, ESS2, ETV4, EVA1B, EVI5L, EXOSC1, EXOSC2, EXOSC3, EXOSC5, EXOSC7, EXOSC8, EXOSC9, EXTL3, FADD, FAM193B, FAM216A, FAM217B, FAM228B, FAM53B, FARSA, FARSB, FBL, FBLL1, FBN3, FBRSL1, FBXL12, FBXO10, FBXO17, FBXW9, FDXACB1, FGF17, FGFBP3, FGFR3, FGFR4, FHL3, FIZ1, FKBP11, FKBP1A, FKBP1B, FKBP4, FKBPL, FLOT1, FNTA, FOXA3, FOXP1, FOXP4, FRA10AC1, FRAT2, FRMD1, FRRS1L, FSTL4, FTSJ1, FTSJ3, FUNDC2, FXYD3, FZD9, G6PC3, GABBR2, GABRA2, GAD1, GADD45GIP1, GAL, GAR1, GARIN1A, GARIN5A, GARS1, GATD1, GBA2, GCM1, GCNA, GDF15, GDI2, GEMIN7, GEMIN8, GET4, GGA1, GGCT, GID8, GIGYF1, GJB6, GLO1, GLRX3, GLTP, GMDS, GNAS, GNB1L, GNG4, GNL1, GNL2, GNL3, GOLGA8B, GPANK1, GPR35, GPR37L1, GPS2, GPX2, GRB7, GRIK5, GRWD1, GSDMB, GSK3A, GSTM3, GSTO2, GTF2F1, GTF2F2, GTF3C5, GTF3C6, GUCA2A, GUCY2D, GYS1, H2AC20, H2AC7, H2BC8, H3C4, HARS2, HAUS7, HAUS8, HCN2, HDAC10, HDAC11, HDAC3, HDAC5, HDDC2, HDGFL2, HHEX, HHIPL2, HIF1AN, HIF3A, HIKESHI, HILPDA, HIRA, HM13, HMGB1, HNRNPA0, HNRNPA1L3, HNRNPDL, HNRNPUL2, HOXA9, HOXC10, HOXC13, HOXC9, HOXD10, HOXD8, HOXD9, HSD11B2, HSP90AA1, HSP90AB1, HSPA1A, HSPA1B, HSPA1L, HSPA6, HSPB1, HSPBAP1, HSPBP1, HSPD1, HTR1D, HTRA2, ICA1, IER5L, IFITM10, IFRD1, IFT20, IGBP1, IGDCC3, IHH, IL17RB, IL1R2, ILKAP, IMPDH2, INAFM1, ING5, INHA, INPP5E, IPO4, IQCE, IRAK1, IRF2BP1, IRF3, IRF5, IRGQ, IRX3, ISX, ISY1, ITGAE, ITGB1BP1, ITPA, ITPKC, JMJD6, JPT1, JPT2, JUP, KAT2A, KAZALD1, KBTBD6, KCNE5, KCNH4, KCNH6, KCNIP2, KCNJ11, KCNJ14, KCNK10, KCP, KCTD2, KDELR1, KDM1A, KIAA0319, KIAA0930, KIF6, KIN, KISS1R, KIZ, KLC1, KLHDC3, KLHDC8B, KLHL17, KLHL22, KLHL31, KPTN, KRI1, KRTAP5-5, KRTAP5-7, KXD1, LARS1, LASP1NB, LBHD1, LCMT1, LCN2, LEMD2, LETMD1, LGALSL, LHFPL4, LIPT2, LLGL2, LMAN2L, LMBR1L, LMO3, LMX1A, LOC102724159, LPCAT1, LRFN1, LRGUK, LRP2, LRRC26, LRRC36, LRRC37A3, LRRC61, LRRC75B, LSM2, LSM4, LSM6, LSM7, LSM8, LTA4H, LUC7L, LY6H, LY6K, LYAR, LYG1, LYPD3, LYRM4, LYSET, LZTR1, LZTS3, MACROH2A2, MAD2L1BP, MAGED1, MAGED2, MAGEF1, MAGOH, MAGOHB, MANBAL, MAP1S, MAP3K10, MAP4, MAP4K2, MAPK12, MAPK3, MAPT, MARCHF9, MARS1, MATN4, MBOAT7, MCCD1, MCRIP1, MCRS1, MED10, MED15, MED22, MED25, MED27, MED28, MED4, MEGF8, METAP1D, METTL1, METTL17, METTL2B, METTL5, MFF, MICA, MICALL1, MID1IP1, MIER2, MIF, MINDY4, MISO1, MKKS, MKS1, MMS19, MNAT1, MOK, MORC2, MPHOSPH10, MPHOSPH6, MPV17, MRAP2, MRGBP, MRPL10, MRPL11, MRPL17, MRPL33, MRPL45, MRPL50, MRPL53, MRPS10, MRPS23, MRPS27, MRPS35, MRRF, MRTO4, MSANTD3, MSMB, MSS51, MTCH1, MTERF2, MTG1, MTHFD1L, MUSTN1, MUTYH, MYBBP1A, MYBPHL, MYCBP, MYL6B, MYO15B, MYO9B, MYPOP, MYT1, MZF1, MZT2A, MZT2B, NABP2, NACA, NACC1, NACC2, NAE1, NAP1L1, NAPB, NAPSA, NAT14, NAT9, NCAPH2, NCBP2AS2, NDUFAF2, NECAB1, NECTIN2, NEK6, NEK8, NELFA, NELFB, NELFCD, NELFE, NEU1, NEURL1, NEURL2, NF2, NFE2, NFKB2, NFKBIE, NFKBIL1, NFU1, NGDN, NHP2, NICOL1, NIFK, NIP7, NISCH, NKIRAS2, NKRF, NLE1, NLK, NMB, NME1, NME1-NME2, NME2, NME6, NOA1, NOB1, NOL11, NOL12, NOL6, NOL7, NOP16, NOP2, NOP53, NOP56, NOP58, NOSIP, NPAS1, NPHS1, NPIPA3, NPIPB2, NPM1, NPM3, NPW, NQO1, NR2C2AP, NRBP1, NSA2, NSF, NSUN5, NT5C, NT5C3A, NT5C3B, NUDT1, NUDT15, NUDT2, NUDT3, NUFIP1, NUP35, NUTF2, NXT1, ODAD1, ODC1, ODF2, OLA1, OPA3, OPRD1, OSR2, OSTC, OTUB1, OVGP1, P2RY11, P4HA2, PA2G4, PABPC4, PABPN1, PACS2, PACSIN3, PAFAH1B3, PAK1IP1, PAQR6, PARD3, PATZ1, PAX6, PAX8, PBDC1, PCBP2, PCBP4, PCDHGA1, PCED1A, PCGF2, PCNX3, PCP2, PCSK1N, PDCD11, PDCD2L, PDCD5, PDCL3, PDE4C, PDE9A, PDLIM1, PDRG1, PEDS1, PELP1, PERP, PES1, PET117, PFDN1, PFDN4, PFDN5, PFDN6, PGAP2, PHC2, PHETA1, PHF1, PHF14, PHF5A, PHLDA2, PHOSPHO2, PHPT1, PIAS4, PIGF, PIGL, PIGU, PIGZ, PIH1D1, PIK3R2, PIP4P1, PKD1L2, PKIB, PKN1, PLA2G6, PLAC8L1, PLD6, PLEKHJ1, PLEKHM2, PLXNB1, PMF1-BGLAP, PMFBP1, PNMA3, POLDIP3, POLL, POLM, POLR1C, POLR1D, POLR1G, POLR1H, POLR2G, POLR2H, POLR3A, POMT2, POMZP3, PON2, POPDC3, PPA1, PPAN, PPARG, PPCDC, PPIA, PPIH, PPIL1, PPIP5K1, PPM1F, PPM1G, PPP1R12C, PPP1R13L, PPP1R14B, PPP1R14D, PPP1R1B, PPP1R35, PPP2R1A, PPP2R3B, PPP2R3C, PPP5C, PPRC1, PPT2, PQBP1, PRDM15, PRDM9, PRKD2, PRKRIP1, PRMT1, PRPF31, PRPF4, PRPF6, PRR15, PRR3, PRRT3, PRSS56, PRX, PSMG4, PTDSS2, PTGDR2, PTGES2, PTGES3, PTOV1, PTRH2, PTTG1IP, PUDP, PUM3, PUS1, PWWP2B, PYCARD, PYGB, QARS1, QPCTL, QTGAL, QTRT1, R3HDM4, RAB15, RAB24, RABGGTB, RABL6, RAC1, RACK1, RALY, RAMAC, RANBP1, RANGAP1, RANGRF, RARS1, RASSF1, RASSF4, RBCK1, RBM38, RBM42, RBM4B, RBM6, RBMX2, RBP2, RBPJ, RBX1, RDH8, REEP2, REG1A, REG1B, REG4, RELB, REP15, REPIN1, REXO4, RFT1, RFXANK, RGL2, RGL3, RGS20, RHPN1, RINL, RIOK1, RNASEH2B, RNASET2, RND2, RNF149, RNF183, RNF220, RNPS1, ROBO3, RP9, RPF2, RPL10, RPL10A, RPL11, RPL12, RPL13, RPL13A, RPL14, RPL15, RPL17, RPL18, RPL18A, RPL19, RPL21, RPL22, RPL22L1, RPL23, RPL23A, RPL24, RPL26, RPL27, RPL27A, RPL28, RPL29, RPL3, RPL30, RPL31, RPL32, RPL34, RPL35, RPL35A, RPL36, RPL36A, RPL37, RPL37A, RPL38, RPL39, RPL39L, RPL4, RPL41, RPL5, RPL6, RPL7, RPL7A, RPL7L1, RPL8, RPL9, RPLP0, RPLP1, RPLP2, RPN2, RPP21, RPP30, RPP40, RPRML, RPS10, RPS11, RPS12, RPS13, RPS14, RPS15, RPS15A, RPS16, RPS17, RPS18, RPS19, RPS19BP1, RPS2, RPS20, RPS21, RPS23, RPS24, RPS25, RPS27, RPS27A, RPS28, RPS29, RPS3, RPS3A, RPS4X, RPS5, RPS6, RPS6KA4, RPS7, RPS8, RPS9, RPSA, RPUSD4, RRP1, RRP12, RRP36, RRP7A, RRP9, RSL1D1, RSL24D1, RSPH14, RSPO4, RTKN, RTL10, RTRAF, RUFY1, RUVBL1, RUVBL2, RXRB, S100A1, S100A10, S100A13, S100P, SAAL1, SAC3D1, SACK1G, SAMD1, SAMD10, SAMD13, SAP30BP, SARNP, SAXO2, SAXO5, SAYSD1, SCAF1, SCAMP4, SCG3, SCGB1D2, SCLY, SCX, SDF2, SDHAF1, SEC11A, SEC61G, SEH1L, SELENOM, SELENOW, SERBP1, SERPINB1, SERTAD3, SETD4, SF3A2, SF3A3, SF3B6, SGSH, SGSM2, SGSM3, SH2B1, SH2B2, SH3GL1, SH3GLB2, SHLD1, SIRT6, SIRT7, SKIC2, SLC12A5, SLC12A7, SLC17A9, SLC22A8, SLC25A29, SLC25A6, SLC29A2, SLC29A4, SLC2A14, SLC35A2, SLC35B2, SLC35D2, SLC38A8, SLC39A13, SLC39A4, SLC39A7, SLC41A3, SLC44A3, SLC44A4, SLC5A9, SLC61A1, SLC6A11, SLC6A9, SMAGP, SMARCAL1, SMARCB1, SMG9, SMIM32, SMN1, SMN2, SMPD2, SMS, SMTNL2, SMYD5, SNAPC4, SND1, SNORC, SNRNP40, SNRNP70, SNRPA, SNRPB, SNRPB2, SNRPC, SNRPD1, SNRPD2, SNRPD3, SNRPF, SNRPG, SNRPN, SNU13, SNX5, SNX8, SOAT2, SORT1, SOX2, SP6, SPA17, SPATA2, SPATA21, SPATA24, SPEF1, SPINK1, SPIRE2, SPMIP1, SPON2, SPOUT1, SPPL3, SPRN, SPRYD3, SPSB2, SPTBN5, SREK1IP1, SRF, SRI, SSB, SSBP4, SSNA1, SSR3, SSUH2, ST8SIA5, STARD3, STEAP1, STEAP2, STK25, STK32C, STK38, STOML2, STPG1, STRA8, STRAP, STRC, STX18, STXBP2, STXBP6, SUB1, SUGP1, SUGT1, SUMO2, SUMO3, SUPT3H, SUPT5H, SURF2, SURF6, SVBP, SYCE1L, SYMPK, SYN3, SYNGR1, SYNGR2, SYP, SYS1, SYT15, SYT5, TAB1, TAF11, TAF1D, TAF7, TAF9, TAGLN2, TARBP2, TARS1, TATDN2, TBC1D10B, TBC1D13, TBC1D20, TBC1D22A, TBC1D3L, TBCB, TBCC, TBKBP1, TBL2, TCIRG1, TEPSIN, TEX22, TFEB, TFF3, TFPT, TGFBI, TGIF2, THADA, THAP11, THBS3, THBS4, THG1L, THOC3, THOC5, THOC6, THOC7, THUMPD2, TIMCC, TIMM50, TIMM9, TINAG, TLCD1, TLL2, TLX1, TM4SF19, TMA16, TMED6, TMEM101, TMEM117, TMEM147, TMEM14B, TMEM14C, TMEM151A, TMEM18, TMEM191B, TMEM198, TMEM216, TMEM234, TMEM250, TMEM258, TMEM266, TMEM69, TMEM74B, TMEM80, TMEM86B, TMEM8B, TMEM91, TMSB10, TNFRSF4, TNNC1, TNNI2, TNNI3, TNNT1, TNNT2, TOMM22, TOMM34, TOMM40, TOMM5, TOMM7, TP53RK, TPCN1, TPD52L2, TPM2, TPRKB, TPRN, TPT1, TRABD, TRABD2A, TRAF2, TRAPPC2, TRAPPC2B, TRAPPC4, TREX2, TRIB3, TRIM16, TRIM27, TRIM28, TRIM39, TRIM54, TRIOBP, TRIT1, TRMT1, TRMT112, TRMT2A, TRMT5, TRMT61A, TRMU, TRNP1, TRPM6, TSEN2, TSEN34, TSEN54, TSGA10, TSN, TSPAN10, TSPO2, TSPYL2, TSSK6, TTC22, TTLL1, TTLL11, TTLL12, TUBB2B, TUSC2, TWNK, TXNDC9, TYK2, TYSND1, TZMP1, UBA52, UBALD2, UBE2E3, UBE2I, UBE2L3, UBE2M, UBOX5, UBXN1, UBXN11, UCKL1, UGT2B11, UGT2B28, ULK3, UMPS, UNC119, UNC93B1, UPK1A, UQCC6, URM1, USP11, USP27X, USP36, UTP14A, UTP4, VARS1, VASP, VAT1, VBP1, VDAC2, VEGFB, VGF, VMA21, VMP1, VOPP1, VPS16, VPS33A, VSX1, WARS2, WASHC1, WASHC2A, WDR12, WDR4, WDR46, WDR5, WDR70, WDR75, WDR77, WDR89, WDR97, WFDC3, WHR1, WIZ, WNK4, WNT3A, WNT6, WRAP53, WRNIP1, WSB2, XPNPEP1, XPO6, XRCC4, XRCC6, XTBD1, XYLT2, YBX1, YDJC, YIPF3, YKT6, ZBTB22, ZCCHC17, ZCCHC9, ZDHHC16, ZDHHC18, ZER1, ZFR2, ZGLP1, ZMAT5, ZMYND19, ZNF121, ZNF165, ZNF212, ZNF219, ZNF232, ZNF282, ZNF3, ZNF316, ZNF343, ZNF346, ZNF444, ZNF446, ZNF48, ZNF480, ZNF485, ZNF513, ZNF526, ZNF554, ZNF562, ZNF579, ZNF580, ZNF581, ZNF587B, ZNF599, ZNF628, ZNF629, ZNF69, ZNF692, ZNF749, ZNF76, ZNF763, ZNF766, ZNF775, ZNF778, ZNF780A, ZNF814, ZNF836, ZNF865, ZNG1A, ZNG1F, ZNHIT3, ZP3, ZSCAN2, ZSCAN31, ZSCAN5A, ZSWIM1, ZSWIM9, ZYX
Column: Table2.xlsx-Table_S2-1-Unnamed_12

Genes (1527): AARSD1, AATF, ABCB5, ABCC8, ABCD1, ABCF1, ABCF2, ABHD17A, ABITRAM, ABT1, ACD, ACSL4, ACTA1, ACTG1, ACTL8, ACVR2B, ADAM15, ADISSP, ADM5, ADPRM, ADSL, AFG2B, AGBL3, AGER, AGPAT1, AHCY, AHSA1, AIFM3, AIMP1, AKAP8L, ALCAM, ALDH18A1, ALDOA, ALYREF, ANKRD16, ANKRD2, ANKRD33, ANKRD54, ANKS3, ANKS6, ANKZF1, ANO7, ANP32A, ANP32B, ANXA11, ANXA2, ANXA2R, AP1M2, AP3D1, AP4M1, AP5Z1, APBB1, APEX1, AQP5, ARAP1, ARFGAP1, ARFIP2, ARHGEF1, ARHGEF19, ARL16, ARL2, ARPC1A, ARPC1B, ARPC3, ARPC4, ARPC5L, ART3, ART5, ASB1, ASB6, ASIC3, ASPHD1, ATAD3B, ATF4, ATF7-NPFF, ATG4B, ATIC, ATP13A1, ATP2A1, ATP4A, ATP5MC2, ATP6V1F, ATXN10, ATXN7L2, AURKC, B3GNT4, B4GALNT1, B4GALT2, B9D1, B9D2, BAG2, BAG6, BAMBI, BANF2, BAX, BBC3, BCAM, BCAS1, BCAS4, BCCIP, BCL2L12, BCR, BCS1L, BEX2, BEX3, BGLAP, BLMH, BLOC1S3, BLOC1S4, BLOC1S5, BLVRA, BNIPL, BOD1, BOLA2B, BPIFB2, BPIFB4, BRIX1, BRK1, BRSK1, BSG, BTBD2, BTF3, BTF3L4, BYSL, BZW2, C11orf86, C11orf98, C12orf76, C14orf119, C14orf93, C15orf40, C17orf100, C18orf21, C19orf18, C19orf33, C19orf44, C19orf47, C1QTNF12, C1QTNF6, C1orf159, C1orf216, C22orf39, C2orf68, C5orf46, C5orf63, C6orf47, C6orf52, CABYR, CACNA1E, CALM2, CALM3, CALY, CAMKMT, CAMLG, CAPN10, CAPN8, CAPN9, CAPS, CARD10, CATSPER2, CBX8, CBY1, CCAR2, CCDC12, CCDC127, CCDC137, CCDC154, CCDC157, CCDC167, CCDC17, CCDC183, CCDC59, CCDC61, CCDC86, CCDC9, CCHCR1, CCL20, CCNB1IP1, CCR3, CCT4, CCT7, CCT8, CD320, CD63, CDC123, CDC26, CDC42EP1, CDC42EP2, CDC42EP4, CDH16, CDK11A, CDK7, CDKN2D, CDPF1, CEACAM19, CEBPZOS, CEL, CELF5, CENATAC, CENPT, CENPV, CEP89, CERK, CERS5, CFAP298, CFAP36, CFAP53, CFAP65, CFAP92, CFL1, CGREF1, CHGB, CHKB, CHMP4B, CHODL, CHPF2, CHST12, CIRSR, CKB, CKLF, CKMT1A, CKMT1B, CLASRP, CLBA1, CLCNKA, CLDN19, CLDN6, CLIC1, CLIC3, CLN6, CLNS1A, CLTA, CMSS1, CNNM1, CNP, CNTROB, COG1, COL2A1, COMMD6, COMMD7, COPS7B, COPZ1, CORO7, COX19, COX20, CPA5, CPA6, CPNE1, CPSF3, CPSF4, CRHR2, CRNKL1, CRTC1, CRYBG2, CRYGS, CSKMT, CSNK1G2, CSNK2A2, CSNK2B, CSTPP1, CTDSPL, CTPS2, CTTN, CTU1, CUEDC1, CUL9, CUTC, CWF19L1, CXCL17, CXXC1, CYTH2, DACH2, DALRD3, DAPK3, DAXX, DCAF15, DCAF4, DCTN1, DCTN2, DCTN5, DCTPP1, DCUN1D5, DDAH2, DDOST, DDX10, DDX27, DDX31, DDX39A, DDX51, DDX54, DEAF1, DEDD2, DENND6B, DGCR2, DGKK, DGUOK, DHX16, DIPK1B, DKKL1, DLGAP3, DLGAP4, DLK1, DLX1, DMAC2, DMWD, DNAH17, DNAI1, DNAJB6, DNAJC2, DNAJC5, DNAJC7, DNAL4, DNTTIP1, DNTTIP2, DPAGT1, DPCD, DPH5, DPH6, DPH7, DPM2, DRAM2, DRC7, DRD4, DRG1, DTD1, DTNB, DTNBP1, DTX2, DTYMK, DUSP15, DUSP22, DXO, DYDC2, DYNC2I2, DYNC2LI1, DYNLL1, DYNLRB1, DYNLT2B, DYRK1B, E2F4, EAF2, EEF1A1, EEF1AKMT2, EEF1B2, EEF1E1, EEF1G, EEF2, EFNA1, EFNA3, EID2, EIF1B, EIF2A, EIF2B4, EIF2S2, EIF3B, EIF3D, EIF3F, EIF3G, EIF3M, EIF4A3, EIF4B, EIF4E2, EIF5B, EIF6, EIPR1, ELF3, ELOVL1, EME2, EMG1, EML2, ENGASE, ENPP3, ENTPD6, ENTR1, EPN2, EPO, ERBB3, ERCC1, ERCC2, ERGIC2, ERGIC3, ERH, ERLN, ESS2, ETV4, EVA1B, EVI5L, EXOSC1, EXOSC2, EXOSC3, EXOSC5, EXOSC7, EXOSC8, EXOSC9, EXTL3, FADD, FAM193B, FAM216A, FAM217B, FAM228B, FAM53B, FARSA, FARSB, FBL, FBLL1, FBN3, FBRSL1, FBXL12, FBXO10, FBXO17, FBXW9, FDXACB1, FGF17, FGFBP3, FGFR3, FGFR4, FHL3, FIZ1, FKBP11, FKBP1A, FKBP1B, FKBP4, FKBPL, FLOT1, FNTA, FOXA3, FOXP1, FOXP4, FRA10AC1, FRAT2, FRMD1, FRRS1L, FSTL4, FTSJ1, FTSJ3, FUNDC2, FXYD3, FZD9, G6PC3, GABBR2, GABRA2, GAD1, GADD45GIP1, GAL, GAR1, GARIN1A, GARIN5A, GARS1, GATD1, GBA2, GCM1, GCNA, GDF15, GDI2, GEMIN7, GEMIN8, GET4, GGA1, GGCT, GID8, GIGYF1, GJB6, GLO1, GLRX3, GLTP, GMDS, GNAS, GNB1L, GNG4, GNL1, GNL2, GNL3, GOLGA8B, GPANK1, GPR35, GPR37L1, GPS2, GPX2, GRB7, GRIK5, GRWD1, GSDMB, GSK3A, GSTM3, GSTO2, GTF2F1, GTF2F2, GTF3C5, GTF3C6, GUCA2A, GUCY2D, GYS1, H2AC20, H2AC7, H2BC8, H3C4, HARS2, HAUS7, HAUS8, HCN2, HDAC10, HDAC11, HDAC3, HDAC5, HDDC2, HDGFL2, HHEX, HHIPL2, HIF1AN, HIF3A, HIKESHI, HILPDA, HIRA, HM13, HMGB1, HNRNPA0, HNRNPA1L3, HNRNPDL, HNRNPUL2, HOXA9, HOXC10, HOXC13, HOXC9, HOXD10, HOXD8, HOXD9, HSD11B2, HSP90AA1, HSP90AB1, HSPA1A, HSPA1B, HSPA1L, HSPA6, HSPB1, HSPBAP1, HSPBP1, HSPD1, HTR1D, HTRA2, ICA1, IER5L, IFITM10, IFRD1, IFT20, IGBP1, IGDCC3, IHH, IL17RB, IL1R2, ILKAP, IMPDH2, INAFM1, ING5, INHA, INPP5E, IPO4, IQCE, IRAK1, IRF2BP1, IRF3, IRF5, IRGQ, IRX3, ISX, ISY1, ITGAE, ITGB1BP1, ITPA, ITPKC, JMJD6, JPT1, JPT2, JUP, KAT2A, KAZALD1, KBTBD6, KCNE5, KCNH4, KCNH6, KCNIP2, KCNJ11, KCNJ14, KCNK10, KCP, KCTD2, KDELR1, KDM1A, KIAA0319, KIAA0930, KIF6, KIN, KISS1R, KIZ, KLC1, KLHDC3, KLHDC8B, KLHL17, KLHL22, KLHL31, KPTN, KRI1, KRTAP5-5, KRTAP5-7, KXD1, LARS1, LASP1NB, LBHD1, LCMT1, LCN2, LEMD2, LETMD1, LGALSL, LHFPL4, LIPT2, LLGL2, LMAN2L, LMBR1L, LMO3, LMX1A, LPCAT1, LRFN1, LRGUK, LRP2, LRRC26, LRRC36, LRRC37A3, LRRC61, LRRC75B, LSM2, LSM4, LSM6, LSM7, LSM8, LTA4H, LUC7L, LY6H, LY6K, LYAR, LYG1, LYPD3, LYRM4, LYSET, LZTR1, LZTS3, MACROH2A2, MAD2L1BP, MAGED1, MAGED2, MAGEF1, MAGOH, MAGOHB, MANBAL, MAP1S, MAP3K10, MAP4, MAP4K2, MAPK12, MAPK3, MAPT, MARCHF9, MARS1, MATN4, MBOAT7, MCCD1, MCRIP1, MCRS1, MED10, MED15, MED22, MED25, MED27, MED28, MED4, MEGF8, METAP1D, METTL1, METTL17, METTL2B, METTL5, MFF, MICA, MICALL1, MID1IP1, MIER2, MIF, MINDY4, MISO1, MKKS, MKS1, MMS19, MNAT1, MOK, MORC2, MPHOSPH10, MPHOSPH6, MPV17, MRAP2, MRGBP, MRPL10, MRPL11, MRPL17, MRPL33, MRPL45, MRPL50, MRPL53, MRPS10, MRPS23, MRPS27, MRPS35, MRRF, MRTO4, MSANTD3, MSMB, MSS51, MTCH1, MTERF2, MTG1, MTHFD1L, MUSTN1, MUTYH, MYBBP1A, MYBPHL, MYCBP, MYL6B, MYO15B, MYO9B, MYPOP, MYT1, MZF1, MZT2A, MZT2B, NABP2, NACA, NACC1, NACC2, NAE1, NAP1L1, NAPB, NAPSA, NAT14, NAT9, NCAPH2, NCBP2AS2, NDUFAF2, NECAB1, NECTIN2, NEK6, NEK8, NELFA, NELFB, NELFCD, NELFE, NEU1, NEURL1, NEURL2, NF2, NFE2, NFKB2, NFKBIE, NFKBIL1, NFU1, NGDN, NHP2, NICOL1, NIFK, NIP7, NISCH, NKIRAS2, NKRF, NLE1, NLK, NMB, NME1, NME1-NME2, NME2, NME6, NOA1, NOB1, NOL11, NOL12, NOL6, NOL7, NOP16, NOP2, NOP53, NOP56, NOP58, NOSIP, NPAS1, NPEPL1, NPHS1, NPIPA3, NPIPB2, NPM1, NPM3, NPW, NQO1, NR2C2AP, NRBP1, NSA2, NSF, NSUN5, NT5C, NT5C3A, NT5C3B, NUDT1, NUDT15, NUDT2, NUDT3, NUFIP1, NUP35, NUTF2, NXT1, ODAD1, ODC1, ODF2, OLA1, OPA3, OPRD1, OSR2, OSTC, OTUB1, OVGP1, P2RY11, P4HA2, PA2G4, PABPC4, PABPN1, PACS2, PACSIN3, PAFAH1B3, PAK1IP1, PAQR6, PARD3, PATZ1, PAX6, PAX8, PBDC1, PCBP2, PCBP4, PCDHGA1, PCED1A, PCGF2, PCNX3, PCP2, PCSK1N, PDCD11, PDCD2L, PDCD5, PDCL3, PDE4C, PDE9A, PDLIM1, PDRG1, PEDS1, PELP1, PERP, PES1, PET117, PFDN1, PFDN4, PFDN5, PFDN6, PGAP2, PHC2, PHETA1, PHF1, PHF14, PHF5A, PHLDA2, PHOSPHO2, PHPT1, PIAS4, PIGF, PIGL, PIGU, PIGZ, PIH1D1, PIK3R2, PIP4P1, PKD1L2, PKIB, PKN1, PLA2G6, PLAC8L1, PLD6, PLEKHJ1, PLEKHM2, PLXNB1, PMF1-BGLAP, PMFBP1, PNMA3, POLDIP3, POLL, POLM, POLR1C, POLR1D, POLR1G, POLR1H, POLR2G, POLR2H, POLR3A, POMT2, POMZP3, PON2, POPDC3, PPA1, PPAN, PPARG, PPCDC, PPIA, PPIH, PPIL1, PPIP5K1, PPM1F, PPM1G, PPP1R12C, PPP1R13L, PPP1R14B, PPP1R14D, PPP1R1B, PPP1R35, PPP2R1A, PPP2R3B, PPP2R3C, PPP5C, PPRC1, PPT2, PQBP1, PRDM15, PRDM9, PRKD2, PRKRIP1, PRMT1, PRPF31, PRPF4, PRPF6, PRR15, PRR3, PRRT3, PRSS56, PRX, PSMG4, PTDSS2, PTGDR2, PTGES2, PTGES3, PTOV1, PTRH2, PTTG1IP, PUDP, PUM3, PUS1, PWWP2B, PYCARD, PYGB, QARS1, QPCTL, QTGAL, QTRT1, R3HDM4, RAB15, RAB24, RABGGTB, RABL6, RAC1, RACK1, RALY, RAMAC, RANBP1, RANGAP1, RANGRF, RARS1, RASSF1, RASSF4, RBCK1, RBM38, RBM42, RBM4B, RBM6, RBMX2, RBP2, RBPJ, RBX1, RDH8, REEP2, REG1A, REG1B, REG4, RELB, REP15, REPIN1, REXO4, RFT1, RFXANK, RGL2, RGL3, RGS20, RHPN1, RINL, RIOK1, RNASEH2B, RNASET2, RND2, RNF149, RNF183, RNF220, RNPS1, ROBO3, RP9, RPF2, RPL10, RPL10A, RPL11, RPL12, RPL13, RPL13A, RPL14, RPL15, RPL17, RPL18, RPL18A, RPL19, RPL21, RPL22, RPL22L1, RPL23, RPL23A, RPL24, RPL26, RPL27, RPL27A, RPL28, RPL29, RPL3, RPL30, RPL31, RPL32, RPL34, RPL35, RPL35A, RPL36, RPL36A, RPL37, RPL37A, RPL38, RPL39, RPL39L, RPL4, RPL41, RPL5, RPL6, RPL7, RPL7A, RPL7L1, RPL8, RPL9, RPLP0, RPLP1, RPLP2, RPN2, RPP21, RPP30, RPP40, RPRML, RPS10, RPS11, RPS12, RPS13, RPS14, RPS15, RPS15A, RPS16, RPS17, RPS18, RPS19, RPS19BP1, RPS2, RPS20, RPS21, RPS23, RPS24, RPS25, RPS27, RPS27A, RPS28, RPS29, RPS3, RPS3A, RPS4X, RPS5, RPS6, RPS6KA4, RPS7, RPS8, RPS9, RPSA, RPUSD4, RRP1, RRP12, RRP36, RRP7A, RRP9, RSL1D1, RSL24D1, RSPH14, RSPO4, RTKN, RTL10, RTRAF, RUFY1, RUVBL1, RUVBL2, RXRB, S100A1, S100A10, S100A13, S100P, SAAL1, SAC3D1, SACK1G, SAMD1, SAMD10, SAMD13, SAP30BP, SARNP, SAXO2, SAXO5, SAYSD1, SCAF1, SCAMP4, SCG3, SCGB1D2, SCLY, SCX, SDF2, SDHAF1, SEC11A, SEC61G, SEH1L, SELENOM, SELENOW, SERBP1, SERPINB1, SERTAD3, SETD4, SF3A2, SF3A3, SF3B6, SGSH, SGSM2, SGSM3, SH2B1, SH2B2, SH3GL1, SH3GLB2, SHLD1, SIRT6, SIRT7, SKIC2, SLC12A5, SLC12A7, SLC17A9, SLC22A8, SLC25A29, SLC25A6, SLC29A2, SLC29A4, SLC2A14, SLC35A2, SLC35B2, SLC35D2, SLC38A8, SLC39A13, SLC39A4, SLC39A7, SLC41A3, SLC44A3, SLC44A4, SLC5A9, SLC61A1, SLC6A11, SLC6A9, SMAGP, SMARCAL1, SMARCB1, SMG9, SMIM32, SMN1, SMN2, SMPD2, SMS, SMTNL2, SMYD5, SNAPC4, SND1, SNORC, SNRNP40, SNRNP70, SNRPA, SNRPB, SNRPB2, SNRPC, SNRPD1, SNRPD2, SNRPD3, SNRPF, SNRPG, SNRPN, SNU13, SNX5, SNX8, SOAT2, SORT1, SOX2, SP6, SPA17, SPATA2, SPATA21, SPATA24, SPEF1, SPINK1, SPIRE2, SPMIP1, SPON2, SPOUT1, SPPL3, SPRN, SPRYD3, SPSB2, SPTBN5, SREK1IP1, SRF, SRI, SSB, SSBP4, SSNA1, SSR3, SSUH2, ST8SIA5, STARD3, STEAP1, STEAP2, STK25, STK32C, STK38, STOML2, STPG1, STRA8, STRAP, STRC, STX18, STXBP2, STXBP6, SUB1, SUGP1, SUGT1, SUMO2, SUMO3, SUPT3H, SUPT5H, SURF2, SURF6, SVBP, SYCE1L, SYMPK, SYN3, SYNGR1, SYNGR2, SYP, SYS1, SYT15, SYT5, TAB1, TAF11, TAF1D, TAF7, TAF9, TAGLN2, TARBP2, TARS1, TATDN2, TBC1D10B, TBC1D13, TBC1D20, TBC1D22A, TBC1D3L, TBCB, TBCC, TBKBP1, TBL2, TCIRG1, TEPSIN, TEX22, TFEB, TFF3, TFPT, TGFBI, TGIF2, THADA, THAP11, THBS3, THBS4, THG1L, THOC3, THOC5, THOC6, THOC7, THUMPD2, TIMCC, TIMM50, TIMM9, TINAG, TLCD1, TLL2, TLX1, TM4SF19, TMA16, TMED6, TMEM101, TMEM117, TMEM147, TMEM14B, TMEM14C, TMEM151A, TMEM18, TMEM191B, TMEM198, TMEM216, TMEM234, TMEM250, TMEM258, TMEM266, TMEM69, TMEM74B, TMEM80, TMEM86B, TMEM8B, TMEM91, TMSB10, TNFRSF4, TNNC1, TNNI2, TNNI3, TNNT1, TNNT2, TOMM22, TOMM34, TOMM40, TOMM5, TOMM7, TP53RK, TPCN1, TPD52L2, TPM2, TPRKB, TPRN, TPT1, TRABD, TRABD2A, TRAF2, TRAPPC2, TRAPPC2B, TRAPPC4, TREX2, TRIB3, TRIM16, TRIM27, TRIM28, TRIM39, TRIM54, TRIOBP, TRIT1, TRMT1, TRMT112, TRMT2A, TRMT5, TRMT61A, TRMU, TRNP1, TRPM6, TSEN2, TSEN34, TSEN54, TSGA10, TSN, TSPAN10, TSPO2, TSPYL2, TSSK6, TTC22, TTLL1, TTLL11, TTLL12, TUBB2B, TUSC2, TWNK, TXNDC9, TYK2, TYSND1, TZMP1, UBA52, UBALD2, UBE2E3, UBE2I, UBE2L3, UBE2M, UBOX5, UBXN1, UBXN11, UCKL1, UGT2B11, UGT2B28, ULK3, UMPS, UNC119, UNC93B1, UPK1A, UQCC6, URM1, USP11, USP27X, USP36, UTP14A, UTP4, VARS1, VASP, VAT1, VBP1, VDAC2, VEGFB, VGF, VMA21, VMP1, VOPP1, VPS16, VPS33A, VSX1, WARS2, WASHC1, WASHC2A, WDR12, WDR4, WDR46, WDR5, WDR70, WDR75, WDR77, WDR89, WDR97, WFDC3, WHR1, WIZ, WNK4, WNT3A, WNT6, WRAP53, WRNIP1, WSB2, XPNPEP1, XPO6, XRCC4, XRCC6, XTBD1, XYLT2, YBX1, YDJC, YIPF3, YKT6, ZBTB22, ZCCHC17, ZCCHC9, ZDHHC16, ZDHHC18, ZER1, ZFR2, ZGLP1, ZMAT5, ZMYND19, ZNF121, ZNF165, ZNF212, ZNF219, ZNF232, ZNF282, ZNF3, ZNF316, ZNF343, ZNF346, ZNF444, ZNF446, ZNF48, ZNF480, ZNF485, ZNF513, ZNF526, ZNF554, ZNF562, ZNF579, ZNF580, ZNF581, ZNF587B, ZNF599, ZNF628, ZNF629, ZNF69, ZNF692, ZNF749, ZNF76, ZNF763, ZNF766, ZNF775, ZNF778, ZNF780A, ZNF814, ZNF836, ZNF865, ZNG1A, ZNG1F, ZNHIT3, ZP3, ZSCAN2, ZSCAN31, ZSCAN5A, ZSWIM1, ZSWIM9, ZYX
Column: Table2.xlsx-Table_S2-1-Unnamed_13

Paper: PMC11649653 (part 5 of 19)
